Source: Rummagene, which extracts columns of genes from supplementary tables. Genes are given as human symbols even where the study used another organism, and not in the table's order.

Genes (71): ADARB2 AKAP1 ALX4 ANXA1 ASIC2 BDNF BMAL1 CA8 CENPE CIROZ CYFIP2 DET1 DLGAP1 DOCK3 EGR4 ENDOD1 FNDC3B FPGT-TNNI3K FTO GCKR GTF2I HERC2 HLF HPGDS IGF1R IGFBP3 IGSF11 INHBB IRF4 JADE2 JHY JMJD1C KCNA7 KDM4C LEPR LIN28B MBL2 MC3R MEMO1 MKLN1 NCK1 NCOA6 NFAT5 NKX2-1 NR4A2 NR5A2 PDGFA PEX2 PRDM13 PRDM2 PRICKLE4 PRPF40A RBM19 RMI1 RORA SATB2 SEC16B SIRAL2 SLF2 SOX6 SPATA33 TENM2 TFAP4 TMEM102 TMEM18 TMEM38B TRPC7 UNC79 ZNF324B ZNF483 ZNF536
Column: 41467_2020_14451_MOESM7_ESM.xlsx-SD4-Nearest_Gene
Caption: puberty timing (two of these heterogeneous signals were found in both analyses) (Supplementary Data **4**)  Supplementary Data 4

Genes (72): ADARB2 AKAP1 ALX4 ANXA1 ASIC2 BDNF BMAL1 CA8 CENPE CIROZ CYFIP2 DET1 DLGAP1 DOCK3 EGR4 ENDOD1 FNDC3B FPGT-TNNI3K FTO GCKR GTF2I HERC2 HLF HPGDS IGF1R IGFBP3 IGSF11 INHBB IRF4 JADE2 JHY JMJD1C KANSL1 KCNA7 KDM4C LEPR LIN28B MBL2 MC3R MEMO1 MKLN1 NCK1 NCOA6 NFAT5 NKX2-1 NR4A2 NR5A2 PDGFA PEX2 PRDM13 PRDM2 PRICKLE4 PRPF40A RBM19 RMI1 RORA SATB2 SEC16B SIRAL2 SLF2 SOX6 SPATA33 TENM2 TFAP4 TMEM102 TMEM18 TMEM38B TRPC7 UNC79 ZNF324B ZNF483 ZNF536
Column: 41467_2020_14451_MOESM5_ESM.xlsx-SD2-Nearest_Gene
Caption: power to identify GWAS signals for continuous age at voice breaking (as recorded in **2**)  Supplementary Data 2

Genes (26): AKAP1 ALX4 ANXA1 ASIC2 CA8 CIROZ ENDOD1 GCKR HERC2 HLF IGF1R IGFBP3 INHBB IRF4 KANSL1 KCNA7 MBL2 MKLN1 NCK1 NKX2-1 PDGFA RBM19 SPATA33 TFAP4 TMEM102 TRPC7
Column: 41467_2020_Article_14451.nxml--Nearest_gene
Caption: with male puberty timing at the genome-wide statistical significance threshold (GWAS-P < 5 × **1**)  Twenty nine previously unreported signals for puberty timingMKLN1KIAA1267SOX2OTALX4C1orf127HERC2AKAP1IRF4C16orf55PDGFAANXA1MBL2RBM19CA8MIR548A1C12orf37INHBBNKX2-1NCK1GCKRTRPC7TFAP4HLFTMEM102ACCN1IGFBP3ENDOD1IGF1RKCNA7

Genes (338): AAK1 AAMDC ADAR ADARB2 ADCY8 ADGRL2 AGXT2 ALKAL2 AMBRA1 ANXA1 AP4M1 ARHGAP40 ARID5B ARL14EP ARMH3 ASCC3 ATAD2B ATE1 ATRNL1 BAHCC1 BARHL2 BCL11B BDNF BEND6 BEND7 BET1L BIRC6 BMAL1 BMERB1 BRD3 BYSL C14orf39 C3orf38 CA10 CADM1 CADPS2 CALCR CAMKMT CAMTA1 CASD1 CBX4 CCDC170 CCDC190 CCDC85A CENPE CENPW CEP68 CHCHD3 CNTN4 COG6 CRTC1 CSMD1 CSNK1G1 CTBP2 CTIF CTPS1 CTSK CUX2 CYB5D1 CYFIP2 CYP19A1 DAG1 DCAKD DCSTAMP DDC DDN DET1 DGKH DGKK DIAPH3 DLG2 DLGAP1 DLGAP2 DNAJB12 DNAJC27 DNAJC6 DOCK3 DPH1 DPYD EEFSEC EGR4 EIF3A EIF4G1 EIF4G3 ERBB4 EVI5L EXD1 FAIM2 FAM120A FAM120B FAM163A FAM241B FAM9B FBXL17 FBXO33 FBXO4 FBXO9 FBXW8 FIGN FNDC3A FNDC3B FOXO3 FOXP2 FPGT-TNNI3K FTO FUT2 GAB2 GABRG1 GADD45G GALNT10 GAS2 GGT7 GNAQ GNPDA2 GNRH1 GPN2 GPR45 GPR83 GPRC5B GPX6 GRID1 GRK5 GRM1 GTF2I HDGFL1 HLA-DQB1 HMG20A HNF4G HTR1B IER3IP1 IFT56 IGF1R IGSF1 IGSF11 IHO1 IMPG1 INHBA INO80D INSM1 JADE2 JARID2 JHY KAT5 KCNK9 KCTD15 KDM3B KDM4B KDM4C KIF15 KIF18A KISS1 KLF12 KLF14 KMT2B KRR1 LEPR LIN28B LRP1B MAGI2 MAP2K5 MC3R MED25 METTL15 MKRN3 MORC3 MSANTD1 MSH6 MTCH2 MYT1 NDUFS4 NEDD1 NEGR1 NFAT5 NFIX NHERF4 NHSL3 NKAIN2 NKX2-2 NLRC3 NOL4 NOL4L NOP58 NPBWR1 NR0B1 NR4A2 NR5A2 NR6A1 NREP NRG2 NT5C2 NUCKS1 NUP35 OLFM2 OLFM3 OSBP2 OXER1 PARG PBRM1 PCDH10 PCDH20 PCSK1 PCSK2 PDE4C PDE4D PDE7B PDILT PEX2 PHF21A PIN4 PJA1 PKIA PLCB2 PML PPM1F PRDM13 PRDM2 PRKD1 PRPF40A PSMG1 PTGR1 PTH2R PTPRD PTPRF PTPRK PUS1 RARS1 RBMX RC3H1 REEP3 RERE REXO1 RGS4 RMI1 RNLS RORA RORB RPAP3 RPRD2 RPS26 RPS6KC1 RPTOR RRM2 RTL1 RUFY1 RXRG SACK1B SASH1 SATB1 SATB2 SEC16B SEC23IP SEMA6D SENP6 SEZ6L2 SHOC2 SHTN1 SIL1 SIM1 SKAP1 SLC24A3 SLC25A12 SLC28A3 SLC38A10 SLF2 SLIT3 SMARCA2 SMARCAD1 SMC1B SMG6 SNAP91 SOX14 SOX5 SOX6 SPIN3 SPINDOC SPPL3 SPRY4 SREK1IP1 SSBP3 ST18 STK33 STXBP4 SUN2 SYT13 SYTL4 TACR3 TAFA1 TAX1BP1 TBC1D16 TBCA TBX3 TBX6 TENM2 TET2 TEX29 TFAP2B THRB THSD7B TLE1 TLE4 TLR4 TMEM164 TMEM18 TMEM245 TMEM38B TMTC2 TNRC6A TPM3 TRA2B TRIM41 TRPC6 TRPM3 TYRP1 UNC13C UNC5D UNC79 USP34 VEGFC VGLL3 WDR25 WDR36 WSCD1 WSCD2 WWP1 YWHAB ZBTB16 ZBTB20 ZBTB35 ZC3H4 ZC3HC1 ZFHX3 ZFHX4 ZMAT1 ZNF324 ZNF462 ZNF518A ZNF536 ZXDA
Column: 41467_2020_14451_MOESM8_ESM.xlsx-SD5-Nearest_Gene; 41467_2020_14451_MOESM4_ESM.xlsx-SD1-Nearest_Gene
Caption: for many individual variants (Fig. 2). However, there were exceptions to this overall trend: **5**  Supplementary Data 5

Paper: PMC7093467
